Source: Rummagene, which extracts columns of genes from supplementary tables. Genes are given as human symbols even where the study used another organism, and not in the table's order.

Genes (193): RFX1 ESR2 TFAP4 HLF FOXJ2 HSF2 JUNB STAT2 NFE2L3 LMO2 IRF2 IRF5 RORA CEBPE MAFB RFX5 RARB TCF7L1 ATF5 IRF4 SOX11 ESR1 ATF6 STAT5A BACH1 ETS2 POU3F2 E2F1 MAFG RFXANK STAT4 SMAD1 MTF1 SOX3 ETV6 MECOM FOXP3 FOXJ1 E2F7 MEF2D JUN E2F5 NFATC3 SP1 GATA3 RREB1 SP3 MYC RUNX1 NFIA NFYA TFAP2A TCF7L2 MYCN ERF NFKB2 GLI2 RFX2 MXD4 TCF7 IRF1 FOXA1 ARID5B SMAD3 MAF STAT1 FOXO1 RUNX3 MEF2A NR6A1 SOX4 CEBPA NFATC1 DDIT3 YY1 ELK1 CEBPG ZBTB18 EGR4 ATF2 E2F2 IRF7 THRB PBX3 CEBPD NKX2-1 SOX6 IRF8 REL RXRG GATA2 NFYB HOXA5 MAFF RARA HNF1A NKX3-1 TCF12 ATF7 PBX2 PGR FOXO4 AR NFATC4 FOSL2 NR3C1 SOX5 ELF4 NFIL3 MYB TCF3 SMAD2 PAX2 GTF2A1 VDR TFEC TP63 NR1H3 SOX13 SOX15 THRA EGR1 GTF2I SRF SREBF2 FOXA2 ESRRA GABPB2 NFKB1 TEAD1 NR1I3 PAX3 CBFB ARNT2 SMAD5 RUNX2 POU2F2 IRF6 BHLHE41 HAND1 ARNT PAX8 ETS1 POU6F1 SPI1 SOX12 ERG FOXO3 RXRB FOXM1 HSF1 HIF1A TP53 NFYC JUND ELF2 NFE2L1 SOX9 MYBL2 IRF9 STAT3 HES1 CEBPB FOXD1 ELF1 POU4F1 ETV7 STAT6 GLI3 USF2 SOX2 ELK3 NFE2L2 LHX3 FOS FOXK2 TFEB ELK4 POU2F1 GATA6 GTF2A2 SREBF1 STAT5B EGR3 CDC5L TFAP2C SP4 SPIB CREM HMGA2 RELA ATF3 GCM2
Column: 1755-8794-4-57-S3.xls-GBM_Min_Network-Transcription_Factor_Gene_Symbol
Caption: By comparison, the minimal network assembled for glioblastoma multiforme included 2,9**3**  Additional file 3Gene regulatory relationships in glioblastoma multiforme minimal network. The Transcription Factors (TFs) and respective relationships between their targets are shown  Click here for file

Paper: PMC3200988
